Source: Rummagene, which extracts columns of genes from supplementary tables. Genes are given as human symbols even where the study used another organism, and not in the table's order.

Genes (9): CD14, CD163, CD68, IL10, MMP2, MMP9, MRC1, MSR1, VTCN1
Column: 1479-5876-9-216.nxml--Molecule
Caption: Newly added to the list of antibodies are those that target macrophage subset-specific markers. M**2**  Markers used to identify human tumor associated macrophagesCD68CD14CD163CD206MMP-2MMP-9HLA-DRCD204B7H4CD11bFRbSTAT-3iNOSIL-12p70IL-10

Paper: PMC3286485
